Paper: PMC9498168
Gene lists read by software from the paper's tables and supplementary files (Rummagene). Names were converted to human gene symbols, whatever the organism studied; row order is not kept.

Column: cimb-44-00263.nxml--Node_Name
Caption: GRID2, OPRK1 from PPI network were screened by Cytoscape plug-in CytoHubba (Figure 8 and **Table 6**)  Identification of the top ten core genesCCNA2GRIA2FOSARRACGAP1RBFOX1LIN28ADSCC1GRID2OPRK1
Genes (10): AR CCNA2 DSCC1 FOS GRIA2 GRID2 LIN28A OPRK1 RACGAP1 RBFOX1
